Source: Rummagene, which extracts columns of genes from supplementary tables. Genes are given as human symbols even where the study used another organism, and not in the table's order.

Genes (9): CXCR3 DEPP1 FGG MYH1 MYH4 PROX2 RAB3C SULT1E1 ZBTB16
Column: fonc-13-1175958.pdf-9-Unnamed_0

Paper: PMC10282752
